Paper: PMC12197953
Gene lists read by software from the paper's tables and supplementary files (Rummagene). Names were converted to human gene symbols, whatever the organism studied; row order is not kept.

Column: Table1.xlsx-S2-Gene_Mutated
Genes (883): A1CF, A2M, A2ML1, ABCA12, ABCA13, ABCA4, ABCA6, ABCA8, ABCB1, ABCB11, ABCB5, ABCC3, ABCC6, ABCC9, ABTB3, ACACA, ACACB, ACAN, ACE, ACSM2B, ACSS3, ADAM18, ADAM2, ADAM28, ADAM29, ADAM7, ADAMDEC1, ADAMTS12, ADAMTS16, ADAMTS18, ADAMTS19, ADAMTS2, ADAMTS20, ADAMTS7, ADAMTS9, ADAMTSL1, ADAMTSL3, ADCY10, ADCY8, ADGRB3, ADGRF5, ADGRG4, ADGRL2, ADGRL3, ADGRL4, ADGRV1, ADH1B, ADH1C, AGBL1, AHNAK, AHNAK2, AKAP6, AKAP9, ALK, ALMS1, ALPK2, ALPK3, AMER3, ANGPT1, ANK1, ANK2, ANK3, ANKHD1, ANKRD11, ANKRD30A, ANO2, ANO4, AOX1, APC, APOB, ARAP2, ARFGEF3, ARHGEF11, ARID2, ARPP21, ASH1L, ASPM, ASTN1, ASTN2, ASXL3, ATG2A, ATP10B, ATP10D, ATP13A4, ATP13A5, ATP2B2, ATP8B4, ATR, ATRNL1, AXDND1, BCLAF1, BIRC6, BLTP1, BMP5, BMPER, BPTF, BRAF, BRCA2, BRINP1, BRINP2, BRINP3, BSN, C2CD3, C3, C6, C7, C8A, C8B, CACNA1A, CACNA1B, CACNA1C, CACNA1D, CACNA1E, CACNA1G, CACNA1H, CACNA1I, CACNA1S, CACNA2D3, CAD, CAPN13, CARD11, CASR, CATSPERB, CCDC141, CCDC88C, CCNB3, CD163, CD163L1, CDH10, CDH12, CDH18, CDH23, CDH4, CDH6, CDH7, CDH8, CDH9, CDHR2, CDKN2A, CELSR1, CELSR3, CEMIP, CENPE, CENPF, CEP350, CFAP58, CFAP65, CFH, CFHR5, CFTR, CGNL1, CHD5, CHD6, CHD7, CHD8, CHGB, CHL1, CILP, CILP2, CLCN1, CLSTN2, CMYA5, CNGB3, CNOT1, CNTN1, CNTN4, CNTN5, CNTN6, CNTNAP2, CNTNAP4, CNTNAP5, COL11A1, COL11A2, COL12A1, COL14A1, COL15A1, COL17A1, COL19A1, COL1A1, COL1A2, COL21A1, COL22A1, COL24A1, COL27A1, COL28A1, COL2A1, COL3A1, COL4A1, COL4A2, COL4A3, COL4A4, COL4A5, COL4A6, COL5A1, COL5A2, COL5A3, COL6A3, COL6A6, COL7A1, COL8A1, COL9A1, CORIN, CPAMD8, CPED1, CPS1, CPXM2, CR1, CR2, CRB1, CREBBP, CSF2RB, CSMD1, CSMD2, CSMD3, CTNNA2, CTNNA3, CTNND2, CUBN, CUX2, CWH43, CYP2C18, CYP2C19, CYP2C8, CYP2C9, DAB1, DCC, DCDC1, DCHS2, DDX60, DDX60L, DENND3, DGKB, DGKI, DICER1, DIDO1, DISP3, DLEC1, DLG2, DLG5, DMBT1, DMD, DMXL2, DNAH1, DNAH10, DNAH11, DNAH17, DNAH2, DNAH3, DNAH5, DNAH7, DNAH8, DNAH9, DOCK10, DOCK11, DOCK2, DOCK3, DOCK4, DOCK8, DOCK9, DOP1B, DPP10, DPYD, DSC1, DSC2, DSC3, DSCAM, DSCAML1, DSG1, DSG2, DSG3, DSG4, DSP, DST, DUOX2, DYNC1H1, DYNC2H1, DYSF, EFCAB6, EGFLAM, ELOA2, EML5, ENAM, ENPEP, EP400, EPG5, EPHA3, EPHA6, EPHA7, EPHB2, EPPK1, ERBB4, ERC2, EVPL, EXPH5, EYA4, F13B, F5, F8, FAM135B, FAM47A, FAM47C, FASN, FAT1, FAT2, FAT3, FAT4, FBN1, FBN2, FBN3, FBXO40, FCGBP, FCRL5, FER1L6, FGA, FGD5, FILIP1, FLG, FLG2, FLNA, FLNB, FLNC, FLT1, FLT3, FLT4, FMN2, FN1, FNDC1, FRAS1, FREM1, FREM2, FRMPD2, FRMPD3, FRMPD4, FRY, FRYL, FSIP2, FSTL5, FUT9, GABRG1, GALNT13, GALNT17, GCN1, GFRAL, GHR, GIMAP8, GK2, GLI2, GLIS3, GLRB, GPC5, GPR158, GPR179, GPRC6A, GRIA1, GRIA2, GRID1, GRID2, GRIK2, GRIK3, GRIN2A, GRIN2B, GRIN3A, GRM3, GRM7, GRM8, GTF3C1, GUCY2C, HCN1, HCRTR2, HDAC9, HDC, HECTD4, HECW1, HECW2, HELZ2, HEPH, HEPHL1, HERC1, HERC2, HIVEP1, HIVEP2, HIVEP3, HMCN1, HRNR, HSPG2, HTT, HUWE1, HYDIN, ICE1, IGSF1, IGSF10, IGSF9, IGSF9B, IL7R, ILDR1, IMPG1, INSRR, IQGAP2, ITGA4, ITGA8, ITGAD, ITGB4, ITPR1, JCAD, KALRN, KANK4, KAT6B, KCNB1, KCNB2, KCND2, KCNH5, KCNH7, KCNQ3, KCNQ5, KCNT2, KDR, KEL, KIAA0319, KIAA1210, KIAA1217, KIAA1549, KIF1A, KIF21B, KIF2B, KIF4B, KL, KLHDC7A, KLHL13, KMT2A, KMT2B, KMT2C, KMT2D, KSR2, LAMA1, LAMA2, LAMA3, LAMA5, LAMB4, LCT, LEPR, LIFR, LILRA1, LILRB1, LILRB4, LIMCH1, LIPI, LPA, LRBA, LRFN2, LRP1, LRP1B, LRP2, LRRC4C, LRRC7, LRRIQ3, LRRK2, LTBP1, LTBP2, LY75, LYST, MACF1, MAGEC1, MAGEC3, MAGI1, MAP1A, MAP2, MAP3K21, MAP3K9, MARCO, MAST4, MBD5, MCTP2, MDN1, MECOM, MED12L, MEGF10, MEGF8, MERTK, MGA, MGAM, MICAL3, MORC1, MPP7, MROH2B, MSR1, MTOR, MTUS2, MUC16, MUC17, MUC2, MUC4, MUC5B, MXRA5, MYCBP2, MYH1, MYH11, MYH13, MYH15, MYH2, MYH4, MYH6, MYH7, MYH8, MYLK, MYO15A, MYO16, MYO18B, MYO1F, MYO3A, MYO3B, MYO5B, MYO7B, MYO9A, MYOCD, MYOF, MYOM2, MYOM3, MYPN, MYT1L, NALCN, NAV3, NBAS, NBEA, NBEAL2, NCAN, NCKAP1L, NCKAP5, NCOR1, NCOR2, NDST4, NEB, NEBL, NELL1, NELL2, NEXMIF, NF1, NFASC, NLGN4X, NLRP1, NLRP10, NLRP11, NLRP12, NLRP13, NLRP14, NLRP2, NLRP3, NLRP4, NLRP5, NLRP8, NLRP9, NME8, NOS1, NOTCH3, NOTCH4, NPAP1, NPC1L1, NRAS, NRK, NRXN1, NRXN3, NTRK3, NUP210, NUP210L, NUTM1, NWD1, NYAP2, NYNRIN, OBSCN, ODAD2, OGDHL, OR4A15, OR4K1, OR4M2, OR51S1, OSMR, OTOF, OTOGL, PAK5, PAPPA, PAPPA2, PATJ, PCDH15, PCDH18, PCDHA1, PCDHA3, PCDHA5, PCDHA8, PCDHAC1, PCDHB1, PCDHB3, PCDHB4, PCDHB5, PCDHB7, PCDHB8, PCLO, PCNT, PCNX2, PCSK5, PDE1A, PDE1C, PDE3A, PDE4DIP, PDZD2, PEG3, PGK2, PHKA1, PHLDB2, PIK3C2G, PIKFYVE, PKD1, PKD1L1, PKD1L2, PKDREJ, PKHD1, PKHD1L1, PLA2R1, PLB1, PLCB1, PLCB4, PLCE1, PLCH1, PLCL2, PLCZ1, PLEC, PLG, PLXDC2, PLXNA4, PLXNB1, PMFBP1, POF1B, POLQ, POM121L12, POTEE, POTEG, PPFIA2, PPP1R3A, PPP1R9A, PPP4R4, PRB2, PRDM16, PRDM9, PREX2, PRKDC, PRLR, PRRC2A, PRUNE2, PTCHD3, PTPN13, PTPRB, PTPRC, PTPRD, PTPRF, PTPRK, PTPRN2, PTPRO, PTPRT, PTPRZ1, PXDN, PXDNL, PZP, RBP3, RELN, REV3L, RFX6, RGPD3, RGPD4, RGS7, RIMBP2, RIMS1, RIMS2, RNF17, RNF213, ROBO2, ROS1, RP1, RP1L1, RPGRIP1, RPTN, RUNX1T1, RYR1, RYR2, RYR3, SACK1B, SACS, SALL1, SALL3, SAMD9, SAMD9L, SCAND3, SCN10A, SCN11A, SCN1A, SCN2A, SCN3A, SCN4A, SCN5A, SCN7A, SCN8A, SCN9A, SDK1, SDK2, SEC16A, SELP, SEMA3E, SEMA5B, SERPINB3, SETBP1, SETD1A, SEZ6L, SGSM1, SH3RF2, SHANK2, SHROOM3, SHROOM4, SI, SIGLEC1, SIPA1L1, SIPA1L3, SLC12A5, SLC15A2, SLC22A9, SLC27A6, SLC38A4, SLC44A5, SLC4A10, SLC4A8, SLC8A1, SLC8A3, SLC9A4, SLC9C1, SLC9C2, SLCO1B3, SLCO6A1, SLIT2, SLIT3, SLITRK1, SLITRK3, SMARCA4, SNAP91, SNCAIP, SORCS3, SORL1, SP140, SPAG17, SPATA31E1, SPEF2, SPEG, SPEN, SPHKAP, SPINK5, SPOCK3, SPTA1, SPTB, SPTBN4, SPTBN5, SRCAP, SRGAP3, SRRM2, ST18, ST6GAL2, STAB1, STAB2, STK31, STON1-GTF2A1L, STXBP5L, SVEP1, SYCP1, SYNE1, SYNE2, SYNJ2, SYNPO2, SYT10, SZT2, TACC2, TAF1L, TANC2, TBX15, TCHHL1, TDRD5, TECTA, TENM1, TENM2, TENM3, TENM4, TEP1, TET1, TEX15, TG, THBS1, THEMIS, THSD7A, THSD7B, TIAM2, TIE1, TLL1, TLN2, TLR4, TMC5, TMEM132B, TMEM132D, TMEM200A, TNC, TNN, TNR, TNXB, TP53, TP63, TPO, TPTE, TRANK1, TRERF1, TRHDE, TRIO, TRIOBP, TRPC4, TRPC5, TRPC6, TRPC7, TRPM2, TRPM6, TRPV5, TRRAP, TSHZ2, TSPOAP1, TTBK1, TTN, UBR4, UBR5, UGT2A3, UGT2B15, UGT2B28, UGT2B4, UGT3A1, UNC13A, UNC13C, UNC5D, UNC79, USH2A, USP26, USP29, USP34, USP6, USP9X, UTRN, VCAN, VPS13A, VPS13B, VPS13C, VPS13D, VWA3B, VWA8, VWF, WDFY3, WDR49, WDR72, WNK3, XDH, XIRP1, XIRP2, YLPM1, ZAN, ZBBX, ZDBF2, ZEB1, ZFHX3, ZFHX4, ZFPM2, ZFYVE26, ZIM3, ZNF208, ZNF229, ZNF423, ZNF462, ZNF536, ZNF560, ZNF676, ZNF711, ZNF804A, ZNF804B, ZNF831, ZNF99, ZSWIM2, ZZEF1

Column: Table1.xlsx-S5-Gene
Genes (90): ALDH3B2, AZGP1, B4GALNT4, BAALC, BCAN, CA14, CCL19, CCL21, CCL5, CD2, CD27, CD3D, CD3E, CD79A, CD8A, CDH3, COL11A2, COL9A3, CORO2B, CRISPLD1, CSAG3, CXCL10, CXCL13, CXCL9, CYTL1, DLL3, EDN3, EPHB3, FABP7, FGL2, GBP1, GBP4, GBP5, GMPR, GPR143, GPR37, GZMA, GZMK, HHATL, HLA-DQA1, HMCN1, HOXD13, IDO1, IGLL5, IL2RG, KCNAB2, KIT, KRT14, KRTAP19-1, L1CAM, LYZ, MAGEA3, MAGEA6, MAGEC1, MAGEC2, MEGF10, MEX3A, MFSD12, MGAT5B, MLANA, MS4A1, MZB1, NKG7, NMRK2, OCA2, OR2I1, PAEP, PCDH7, PGCKA1, PLA2G2D, PMEL, PTPRC, RLBP1, SLC16A6, SLC38A8, SLC45A2, SLC6A17, SLC7A4, SV2A, TRIM63, TRIM9, TRPM1, TSPAN10, TUBB4A, TYR, TYRP1, UBD, VGF, WNK4, ZNF853

Column: Table1.xlsx-S6-Promoter_gene-level
Genes (77): AGAP2, AHNAK, ARHGAP20, ARHGAP27, B3GNT7, BCL9L, BRCA1, C2CD4B, CCDC81, CD200, CLDN7, CLMP, CMTM2, COL16A1, CXCL16, EPS8L1, EPSTI1, ESRP2, EVX2, FASTK, FRMD4B, GAREM2, GLUL, GSTO2, HAPLN1, HOATZ, HOXA9, HOXC11, HOXD3, HOXD4, INAVA, KCNMB3, LRRC73, MSX1, MUC6, NID1, NIPAL4, NKX2-8, NPR2, OPLAH, OTP, PHETA2, PHF11, PLAU, PLCE1, POM121L12, POMC, PROCA1, PRR15, RALYL, RARRES2, RAVER1, REC8, RIPPLY3, RNF207, SCRN1, SECTM1, SERPINE2, SGK1, SLC2A2, SLC44A2, SLC6A19, SNX22, SSTR5, STMN1, SUSD1, TBX15, TBX4, TCEA2, TFAP2A, TRANK1, TSTD1, TTBK1, WIF1, ZNF300, ZNF577, ZNF860
